Paper: PMC10172914
Gene lists read by software from the paper's tables and supplementary files (Rummagene). Names were converted to human gene symbols, whatever the organism studied; row order is not kept.

Column: main.nxml--Male; main.nxml--Female
Caption: GSE39582, we stratified the data by KRAS mutation status and patient sex. Table 2, **Table 3**  Differential expression of genes between tumor tissues by KRAS subtype and compared to normal tissues from female CRC patients using data from NCBI GEO: GSE39582. Wilcoxon Mann-Whitney U tests were performed, and p-values were adjusted for false discovery rates (Benjamini-Hochberg). The p-values and fold changes that are significantly altered are in bold. KRAS mutant tumors (n = 66), KRAS wild type tumors (n = 108), normal tissues (n = 5)GeneIron accumulationNFE2L2FTH1FTLFECHABCB6TFRCHMOX1NOX1MT1GDPP4NCOA4Iron transportSLC11A2SLC39A14SLC39A8Lipid peroxidationGPX4AIFM2EGFRACSL4LPCAT3ALOX12ALOX15GSH biosynthesisSLC7A11SLC3A2GSSGCLCGCLMNFS1CDKN1AGSRTranssulfuration pathwayCBSCTHMevalonate pathwayHMGCRFDFT1OtherATF4
Genes (34): ABCB6, ACSL4, AIFM2, ALOX12, ALOX15, ATF4, CBS, CDKN1A, CTH, DPP4, EGFR, FDFT1, FECH, FTH1, FTL, GCLC, GCLM, GPX4, GSR, GSS, HMGCR, HMOX1, LPCAT3, MT1G, NCOA4, NFE2L2, NFS1, NOX1, SLC11A2, SLC39A14, SLC39A8, SLC3A2, SLC7A11, TFRC
